Paper: PMC6134269
Source: Rummagene, which extracts columns of genes from supplementary tables. Genes are given as human symbols even where the study used another organism, and not in the table's order.

Column: WJT-8-122.nxml--Genemutation
Caption: be four times higher with CFH mutations or with the carriers of CFH/CFHR1 hybrid genes[**2**]  Risk of atypical hemolytic uremic syndrome recurrence according to the implicated genetic abnormalityCFHCFICFBC3MCPTHBDHomozygous CFHR1 del (3%-8%)
Genes (5): C3 CFB CFH CFI THBD

Column: WJT-8-122.nxml--Gene
Genes (5): C3 CCL2 CFB CFI THBD
